Paper: PMC11404042
Gene lists read by software from the paper's tables and supplementary files (Rummagene). Names were converted to human gene symbols, whatever the organism studied; row order is not kept.

Column: NIHMS2011860-supplement-1.pdf-4-low
Genes (35): CCL19, CCL22, CCL3, CCL3L1, CCL3L3, CCL4, CCL4L2, CFLAR, CXCL1, CXCL3, FAM3C, FGF22, IFNG, IL12A, IL18, IL1A, IL1B, IL1RN, IL6, IL7, LTA, NFKB1, NFKB2, NFKBIA, NLRP3, NUDT6, OGN, OSM, PDGFC, PDGFRB, RABEP2, RELA, RELB, RETN, VEGFA

Column: NIHMS2011860-supplement-1.pdf-5-Unnamed_0
Genes (9): CCR2, CD14, CD163, CD68, CD80, IL4R, MRC1, PTPRC, TFRC
